Gene lists read by software from the paper's tables and supplementary files (Rummagene). Names were converted to human gene symbols, whatever the organism studied; row order is not kept.

Genes (31): ACSF2, ACTN1, ATP5F1D, B4GALT3, CAPG, CD68, CD81, CNDP2, CTSB, CTSD, DDX5, DOK3, EMC10, ETHE1, FLNA, FOLR1, FTH1, GTPBP6, HPRT1, KAT5, LDHB, MAST3, PCBP1, PCCB, PSMB10, SH2D6, SLA, SORT1, THAP11, TOX4, TXNIP
Column: 18_2025_Article_5760.nxml-Table_1-Gene_symbol

Paper: PMC12185814
